Paper: PMC6357353
Gene lists read by software from the paper's tables and supplementary files (Rummagene). Names were converted to human gene symbols, whatever the organism studied; row order is not kept.

Column: 12920_2018_462_MOESM1_ESM.xls-Table_S1-Unnamed_14
Caption: Racial Differences in Stroke (REGARDS) Study to examine 4956 GWAS catalog SNPs (Additional file **1**)  List of 4956 SNPs included in the association tests. (XLS 3240 kb)
Genes (2097): NFIX, SCYL1, LRRIQ3, ZPR1, ALPL, ZFAT, CR1L, KCNIP4, TMCC2, MCTP1, BRSK1, ERAP1, FOXQ1, WNT4, RASA1, DMRT2, SIN3A, STC1, PINX1, PICALM, ATG4C, SP8, EN1, NFKB1, CD96, SUMF1, SLC44A2, LARP6, NEURL1, CCDC60, NMUR2, MAP4K2, STN1, PLXDC2, EPS8, SOX5, RARB, ELL2, CDKN1A, GPR137B, IL36R, CYP7A1, ZFPM2, PLCL1, CYBC1, PLAT, ZFP64, PHF21A, STAB1, FUBP3, DENND2B, EPC2, CYP26A1, MTARC2, ADAD1, CIMAP1D, TLL2, HK1, MED13L, IFIH1, COL25A1, CDKN2B, PRDM15, NRDE2, MAP3K7CL, CSMD1, GSDMA, DENND2A, ITGA11, CXCL12, GRIN2B, COL4A1, C3orf38, MROH8, FNTB, MICB, RPH3AL, UST, TYMP, TRPM3, RAB6C, FGF12, MXD3, BST1, GGTLC1, WTAP, RASGRP3, DPY19L3, GPR35, LBH, ADGRL3, TBX5, PLCE1, IQGAP2, PLA2G7, TBL1XR1, AGTR2, DISC1, SOCS5, WSCD2, TNR, OR4S1, CMKLR1, ATF6, SLC25A46, CHL1, USP40, TOP1, ATF1, SLCO1B1, CYP1A2, SLC38A9, PLEC, MDGA2, PKHD1, KIRREL3, B4GALNT3, SLC13A5, ABCG5, LDAH, WDR72, IGF2BP2, LPAR3, LAMC2, SGCZ, L3MBTL3, PDE4A, ADH5, MAOA, RSPH6A, GPR39, KRT85, IL13, GHR, STK39, GNPDA2, HTR1D, CHRNA2, ASTN2, G6PC2, GDAP1, NIPSNAP3A, SDC4, MC4R, NPAS3, TENT5A, RTN4, RSPO3, RGS1, SOX6, TYR, IDUA, ADGRL1, CNTNAP5, DUT, TRAM1L1, IFNL3, TLE3, PYROXD2, PUS10, SYCP2L, IL23R, NUMB, ZNF746, IL27, FN3K, PPP2R2B, AGER, ZWINT, UTS2B, AS3MT, RMDN2, IPPK, CD163, TREM2, PABPC4, IL33R, BARD1, KLHL13, CD300LF, GJA1, TFR2, PANK1, FUT1, CHLSN, POU3F1, MEIS2, LACTB, RPL34, ZPBP, STAT3, MGAT4A, AK8, SALL4, COG6, LPIN2, KCNN3, CAPZB, SMAD3, IL2, ZMAT4, PCDH20, ARPC1A, PDE10A, IL21R, RAB40C, SUGP1, CSNK1G3, SNX16, CEP85L, VAMP1, SBNO1, HTRA1, DUS4L, FUT6, PDLIM5, RXRG, AFAP1L2, CRTC3, PADI4, EVX1, CRTC1, CD8B, VPS37A, NPR3, PBX2, PTPRJ, RTKN2, OR2M7, PRKD1, ANKRD13B, CIITA, DPP6, PROCR, MYH7B, FAM177B, WLS, LRMDA, BMP6, LRP1, ZDHHC19, ARID5B, REEP5, CXCR4, LRP5, PCLO, TNXB, CPVL, USP3, FOXE1, POMGNT2, ITGB1, LRRC34, ZC3HC1, CALCOCO1, PEAR1, THUMPD2, PHF20, SPATA9, VGLL4, DGKI, TTC39B, GLTP, QNG1, STAB2, CCDC91, PEPD, ULBP1, RAP1GDS1, AGPAT1, ETFDH, KLHL25, SUSD1, RAD23B, COL11A1, BATF, FREM1, RAC2, KSR2, CCL4L2, OPRM1, FARP2, DPT, OR2C3, CLIC4, ROBO1, CDHR3, FAM13A, MMP24, CHRM3, GLG1, PSMG1, STK24, FSTL5, CPN1, REEP3, INSR, CENPM, PDE4B, PITX2, SLC26A3, ERG, SLC25A36, FDFT1, GOSR2, LPA, AKAP13, CETP, CTNNA2, VGLL2, ST6GALNAC3, SLC12A9, BRCA2, RIN3, ZFP90, ARHGEF28, RNF186, KIF21B, NR4A2, DNM3, KIAA1549L, GDNF, CCDC57, UBE3C, KIF6, ITK, CFAP54, LIN28B, CYP2R1, OCA2, SLC41A1, TRIM47, RCL1, ZNF423, ITLN1, WNT16, CDKN2A, ZNF644, OVCH2, PRIM1, GOT1, BLTP3A, NAT2, NRXN1, DOCK3, KCTD15, NBPF14, RASIP1, KLHDC8B, BMP7, GPM6A, NOS2, ZNF608, EHBP1, MOB3B, TNFRSF21, ZNF433, DYRK1A, DSEL, SLC2A2, KAT5, AAK1, STOML3, PDGFD, BIK, GPC1, RFLNA, GNA12, RAP1A, BCO2, BAK1, VAMP3, PPP2R5C, TTC7A, DGKQ, DCN, RAI14, BUD13, PTPRG, GHSR, STK32B, DSG1, RGL1, TMTC1, UBXN2A, TP63, MSX1, ZSCAN25, DPH6, PPARG, LYPLAL1, DTL, HIKESHI, SALL1, DNM1, PTPN2, SGPP1, GRIP2, PHF8, SFPQ, KIF1B, TTLL7, THSD4, STAT4, PLCL2, HOXD1, ATP6V0A4, CACNB2, TRIM66, PPM1K, CYP2C19, PHEX, ABCB9, HMGA1, GPR146, CCNL1, MAD1L1, ST8SIA6, MMP17, EPHA1, SLC45A2, PLEK, ETV6, KCTD1, IGFBP3, CENPC, KDM4C, ADIPOQ, MTHFD1L, TSSK1B, HOXD9, SCN10A, PEX14, CBLB, POC5, EEPD1, GMDS, ANTXR2, ARSB, DCSTAMP, KLF12, CBLN2, MLXIPL, SLC30A8, HGF, CDH18, FAT4, ZNF462, ACE, JMJD1C, COL8A1, IRF6, TNFSF13, DACH1, FAM174B, SCO1, TGFBRAP1, ZDHHC7, NYNRIN, MCM8, MSL2, IL7R, RHOB, VRK2, MIPEP, ASCC3, SH3GL2, TNFRSF13B, ZNF804B, LRRFIP1, SGCD, CD247, PCDH11X, CDKN3, LRRC18, FXR1, TAGAP, UBASH3B, ZNF292, CHRNA3, OXER1, LRRC4C, IBSP, NCAM2, MACO1, NR5A2, CFB, ERCC4, LINGO1, TNFAIP2, PIM3, MACIR, B3GALT4, LRRK2, PCDH9, TRIB1, CDK6, DTNB, LMX1A, RSRP1, CENPW, PUM3, GLYATL3, SEC16B, DSC3, CLXN, ITGAM, PITPNM2, PNPLA3, PKNOX1, DCD, HCCS, ASIP, KDM3B, ITGAL, CATSPER4, ATF7IP2, PDE7B, ZNF365, ACAN, DENND1A, DOK6, LSP1, ME2, NRIP1, RIPK2, AKT3, TOX2, TAS1R2, RHOD, DUSP10, IKZF3, TXNDC16, ITGAE, NRGN, LOXL1, ADAMTS3, DNAJC15, PELI2, NT5C2, NTHL1, RUNX1, PBLD, ARHGAP15, QKI, COL4A2, TNFSF4, ADGRG6, PSCA, SDHAF4, SVIP, PRKG2, CAV1, KCNH2, NLRP11, GZMB, ABCG8, PRKAR2B, ZBTB9, BCAS3, SCFD2, CPEB4, PKP1, NOG, SLC9A9, EIF4E2, LMO1, PLS1, SP4, SLC24A5, TEAD1, CLSTN2, FGGY, CTSH, NRXN3, NLGN1, GNG4, MS4A4A, MACROD2, PHF11, LITAF, EGFL8, NCAM1, CELF2, GPRC6A, HAPLN1, MADD, PLPP3, HERC2, CEP152, ZNF470, CCR6, ASAP3, GPATCH2L, DOCK2, ZMIZ1, STT3A, TBC1D30, WDR64, DDX6, PLCB4, HMGA2, DLG2, DPPA4, ARPP21, FN1, IGLL1, PTTG1, GP6, TNIP1, PTGER4, TICRR, ANKS1B, HS3ST3A1, INHBA, NME9, CTLA4, RPA3, RPS12, MXI1, TREH, TMEM82, ANK3, ADGRV1, LAPTM4A, UMOD, FSHR, MTAP, SPTA1, EMSY, NTM, ANKRD60, CPM, TNRC6B, SERPINH1, H1-3, OR4A5, GAB2, ATP10D, SDR16C5, DCDC2, CNTN4, DCLK1, HMG20A, SLC14A1, TCERG1L, EDIL3, TFRC, KIDINS220, DLEU7, GCNT4, RAD51B, CCDC85A, ADAMTS2, SYNRG, GSDMB, HLA-G, GLS2, VPS41, USP46, PRUNE2, STMN2, GC, KLHL42, MLPH, MAFB, NCAN, CMTM6, KIRREL1, NAALADL2, CDKAL1, MYO18B, ITSN2, NOL4, GPATCH1, NKX2-1, SCN5A, MINPP1, CD58, TFAP2B, HLA-DPA1, NFKBIA, GIPC2, CA10, ATP2B2, HLA-DPB1, PITX1, CFAP43, LMX1B, CYP2C9, FHIT, NFKBIE, ZNF648, EDEM2, ZNF180, RTL4, CST5, APOB, AXDND1, SPACA1, TMCO1, SLC12A2, FRMD5, HERPUD1, CHST8, ADAMTS19, BICDL1, BIN1, RALGAPA2, LIN28A, CR1, HEPH, PKHD1L1, IRF1, TNFSF11, PLEKHG7, DEGS2, TRIM38, ATP2B1, LAMA2, CD69, STXBP5, PIP4K2B, KIAA0040, ATP13A2, TSHR, RNF207, ARHGAP10, CLPTM1L, NUP153, AFF3, TMEM38B, LCORL, TMEFF2, AP1G2, BTBD8, CCNE1, SMAD7, EYA1, VCAN, CYP4F2, YTHDC2, CDRT4, BTBD1, JAG1, ADAMTS9, CASZ1, RNF144A, KCNE1, CFH, FOXG1, CPT1B, DEPDC5, IFT88, MPP3, BCKDHB, RFTN1, GCKR, AMPD3, BRINP3, DENND1B, ELMO1, RYBP, ANGPTL6, DNAJC27, ITPR2, EYA4, FAM110B, HUNK, DSCAM, DSG3, TTN, NXPH2, PDZRN4, SEZ6L2, PLAA, BCL7A, SCARB1, IFI44L, TRIM31, ZNF446, ABCA1, RPL5, SOCS6, JADE2, SLC67A1, STAT6, NME7, TBX3, HHEX, EXOC4, ILF3, CAPSL, ITIH3, ADARB2, EXOC3L4, GCK, FUNDC1, ATG16L1, UBE2L3, PCSK1, NOD2, EFEMP1, PLN, UCHL5, MTHFR, GPC6, UTP20, ZZZ3, CSNK1A1, KIAA0319, GPR61, KCNK9, SLCO6A1, C1QTNF6, PGS1, TPCN2, ABCA7, PRC1, ARAP2, LRP2, GRIK1, PHACTR1, UBAC2, GLI2, CDH9, KCNC4, SATB2, JAK2, ADAMTS7, CHCHD7, ACBD4, HOMER1, SLC6A15, MTUS2, HLA-C, TSBP1, ADAM19, BCHE, PATJ, RASGRF1, SLC44A5, LCE3E, RGMB, PPP1R3B, PKN3, PMAIP1, PCSK6, TASOR, MYNN, NXPH1, PNLIPRP2, CCDC141, ADAMTS17, PLEKHA1, SPATS2L, TLE1, RBBP8, LRPAP1, BMPR1B, ADAMTS18, SUCLG2, AR, ZBTB16, MYRIP, PPARA, MAL2, DDX53, IL15, TKT, STXBP6, YDJC, MBNL2, SLC22A3, TBX4, SPAG17, FUT8, TIMD4, GGT1, PRNP, WDFY4, WDR37, NFE2L3, CLDN1, HLA-DQB2, ITGA9, ZNF664, GLB1, SLC39A11, API5, H2BC11, SPATS1, RPUSD4, CCRL2, CD226, CAMKMT, TGFBR1, SERPINA1, GPSM3, PARP4, RBMS1, PROX1, MAPK15, ZNF676, CD276, PTPRM, EXOC2, CHEK2, L3MBTL4, RPLP1, SLC26A9, CTNNA3, RAD50, FHOD3, ID4, SIPA1L2, CYP19A1, EGF, NCAPD3, CFHR4, CTSS, LYRM4, DAB2IP, HNF4A, TMED10, ST6GAL1, HJV, LCAT, WNT10A, TNFRSF11A, MYL2, BEGAIN, SRPRB, DIS3L2, IRGM, ZC4H2, ITPA, APOA5, LIPG, TRIM33, TRIM24, PARVA, PREX1, SCGN, LACC1, PLCB1, CSTPP1, GABRR1, GABBR1, GORASP2, ADRA2A, HMGB1, GP1BA, INHBB, SEMA6A, AUTS2, SLC6A1, RBBP6, OSBPL10, SORCS2, SYNPO2, KCNT2, CUBN, C2CD4B, C4A, C10orf67, MCTP2, ANXA1, PLEKHA7, RYR3, TNNI3K, PDIA4, PAWR, AKR1C4, NT5DC3, XXYLT1, SQOR, CTDSPL, SCN7A, SLC8A3, HSD17B6, ADAMTS14, LPP, GSDMC, BTBD9, TMEM178A, ZNF224, PPP3CC, IL33, DCAF8L1, MEF2C, PHLDB1, PPM1H, SLIT2, KPNA5, INSIG2, SLC24A3, IL16, BNC2, SCMH1, SIRPB2, ANAPC4, CABLES1, KCNK12, ARHGEF3, PTPDC1, CEP112, OTUD7A, RPN2, GSTCD, RNF213, CLEC16A, VAX1, PTPN11, HHIP, ILRUN, EVI5L, RAPGEF5, MAML2, PELI1, SPATA7, DRD2, ABCB11, DCAF12, SORT1, THADA, ANKFN1, NELL1, PAFAH1B2, PEX5L, TDRP, PSMD3, AHRR, RIMS1, CNNM2, CCDC63, FRMD6, ANXA13, ASCL1, SLC1A7, IKZF1, KATNAL2, SGCG, TOPBP1, RNF145, TMPRSS6, ZNRD2, PTGFRN, SOX4, TBCE, DHX35, KLHL29, CADM3, KCNJ12, IFNK, TRIB3, MYH6, ENPEP, CFAP57, FARP1, ETS1, SLC14A2, IFRD1, ATXN1, AGA, FGB, OCM2, OR4C45, SLC5A6, RBP3, TNFRSF9, IL1RN, CCDC68, ZEB1, MAMSTR, DAOA, HAS1, PAPPA, TSHZ3, LRP1B, HTR1A, PIGU, IHH, STK33, UNC5C, EPS8L3, MDM4, CD6, TAS2R38, YWHAG, POU2F1, GOT2, PEX2, C2CD4A, GABRB3, NEK6, LNX2, TRHR, SHBG, CCDC3, CHMP1B, SEMA5A, HDAC5, FOXL1, MGAT1, CAND1, CACNG5, F12, PGM1, FBN2, NFYC, TNIK, RTEL1, ANGPTL4, GPC5, P2RX7, CRHR1, NAV3, ESR1, TMEM132C, UCK2, ACSM1, PRDM16, MUC15, ATP2A2, PDXDC1, RAB28, PPARGC1B, ZFAND6, CDH4, IL1A, NUCB2, CASR, MYC, DCC, CTBP2, LTBP2, GAK, C1QTNF2, CDC123, CA8, SEMA3C, HLA-DRB1, TRPM8, FOXO3, ATP1B1, DNAH11, CLCN6, SDK2, C17orf67, HMGCR, PPM1E, ADCY9, ADAMTS10, EIF2AK3, IDS, CNTNAP2, ZNF516, CAMK1D, CD33, UGT1A9, CEP44, KCNK16, TNFRSF11B, KCNH8, UQCC1, NINJ2, HROB, FGFR2, NOAZFP, SLC24A4, IL1RAP, EPO, ANO2, FGD6, SPTY2D1, PCSK7, RPL21, EHHADH, SLIT3, AKAP6, RNF43, MLN, KCNQ1, PAPSS2, RNLS, CADM2, BTNL2, MRAS, NALF1, PCNX2, MIA3, BMP4, SPRED2, ZBTB4, RASGRP1, NPC1, PAK2, TSC1, CD40, NUBPL, NPC1L1, ERC2, CD164, UBL3, UPP2, IFTAP, ACTN1, POPDC3, ELF1, CEP120, TRIP11, CRY2, EREG, ACP5, KIF5A, NFIA, ATOH7, CPNE4, GALNT13, ARL4C, BACH2, QSOX2, NXPE2, TFEB, IFNLR1, CCDC121, FHDC1, DOK2, PTCH1, ANKRD30A, TCN1, SENP6, TGFBR2, TRA, SLC2A9, MEIS1, TMEM18, TFDP2, FUT2, HPR, DGKB, UNC5B, CCND1, PDE4D, BTN1A1, HAAO, KCNMB2, MC1R, WWOX, PRICKLE1, KITLG, PPP2R5E, G6PD, PDE3A, SH2B3, LCE5A, OAS3, STX6, JAM2, RIN2, MYT1L, VEGFA, TF, FAM131C, KLHL36, IRS1, HAS3, ANK1, COL8A2, LYZL4, MOBP, ARL14, TRIM44, RIT1, MICA, TSEN15, OTUD3, HLA-F, FBXO47, SERPINE2, TNPO3, ALDH2, PARD3, TMEM50A, CCND2, PKN2, PRDM5, ZKSCAN5, SPIB, HHIPL1, C1QTNF7, MMP15, LMBRD2, KIT, OR4A15, CERS6, STIP1, MECOM, ALDH1A2, B3GAT2, BCL2L11, CAMKK1, UBASH3A, RTF1, ANKRD33, COMT, FLT1, SPOCK2, RSL24D1, HCRTR2, ST8SIA1, SPIN1, F13A1, ADCY8, SSBP2, TBC1D8, SLC29A3, STX17, ZNF652, ACHE, SLC22A12, IL1RAPL1, IL12B, SVIL, CDYL, CACNA2D1, SGSM2, PALLD, MSMB, CMTM7, DNMT3A, NOA1, ARID5A, CORO2B, PCSK5, KCNJ11, ENG, CD36, DCDC1, GIT2, FCGR2A, UBE2E3, PLAG1, SLC22A5, SLC9A3, TRPC5, TUT7, KCTD2, KCNK10, CH25H, SOCS2, BANK1, JARID2, ADH1C, ITGA6, FAM110C, MAF, TAL2, GCDH, IYD, KLF14, DCHS2, SNTG1, ACOXL, ARAP1, STARD3NL, ZIC1, NECTIN2, B4GALT6, AK9, CELA2A, EFCAB11, VAV2, KCNB2, TRHDE, ELOVL5, REV3L, KNG1, ACSBG1, WFS1, CEP250, ATP8B1, IMPA2, ARG1, ADGRD1, DRD3, PRKCE, POLR1F, BICD1, PCED1B, CARS1, LUZP2, LDLR, ACADM, IKZF4, NME2, CREM, TNFRSF14, SLC25A2, ZNF544, PBRM1, ATP2C2, GRIK4, FASTKD2, MSRB3, HORMAD2, MPPED2, S100A5, FOXP4, MTNR1B, SPTBN1, RAF1, FRMD4A, EGFL6, ALG10B, SLC22A1, MYSM1, CACNA1C, MYRFL, NAALAD2, TGFBR3, TRIM27, ETS2, CTNNB1, TENM4, CMIP, TLR1, BABAM1, FBP2, OR2J3, ARHGAP24, TCF4, PNMA8A, TAF1C, DLG4, LRP4, FAM91A1, HLA-DQA1, HR, ZNF831, NEGR1, SORBS3, HNF1A, PSMB9, OR5T3, DGKK, MRPS30, TRPS1, CDH8, SH2D6, ACADS, CARMIL1, BAG3, IGF1R, SPRY2, NOS1AP, ZNF512, CARD10, CDC42BPB, IGF2BP3, RANBP3L, SELP, SACS, ZNF93, CCL21, RAP1GAP2, DGKH, GRB14, PON1, SLC4A4, TENT2, PROC, NOTCH4, GRIK2, KCNIP1, CFHR3, POU3F2, SRBD1, ALDH7A1, UBE2D1, JUN, SF3B4, TGFA, PI16, RBFOX1, ESRRG, PRKCZ, FMO1, SLC39A8, AUH, SKAP1, ZBTB40, FIGN, SLC12A7, PKDCC, TRIM2, PDGFC, FLI1, MFAP2, PLRG1, PECR, COG5, EFNA5, FTO, ADH1B, PALMD, IRF5, IGF2R, CHD1L, HBB, SHC4, TMC2, CSF1, SULF2, ABCC4, PZP, GALM, POU5F1, SLC45A1, PRKN, SLC67A2, IGSF21, EVI5, CRP, ANGPTL8, HFE, TNFRSF6B, FSIP1, APOE, CCR4, TET2, ADAM28, FNDC3B, IL10, LIMK2, SLCO3A1, MAGEB18, WHRN, PRRC2C, LINGO2, VRK1, FRAS1, TCF7L2, SP7, ADH7, PLXNA1, HLA-DQB1, PCCB, FGF3, NNMT, COBLL1, DNAH5, ICAM1, SLC22A23, LMO4, KIF16B, NPPC, NEIL2, TBX2, SV2B, RUNX3, ARRDC3, ZNF577, MTARC1, ZNF816, RFK, ATM, CLU, CAPN3, MYO9A, CRCP, SEC14L1, HS3ST3B1, HOXC13, KLKB1, SOX11, RPS26, DNAI2, NT5C1A, EIF3H, RBM38, SEMA3A, IL2RB, RHBDD1, ATF7IP, ABO, FNDC1, SOST, FRMD4B, SIX6, NID2, ANGPTL1, OPTN, SASH1, NAT8, MAPT, IRF8, PRL, STARD3, BMS1, ZP4, RAB38, ARL6, NFATC4, PCSK2, CYP2C8, ZNF706, FGF1, TGFB2, TRIM58, ZNF124, RBMS3, CITED2, PRF1, EXT1, C1GALT1, MAP1B, SLC4A7, SMOC2, CCDC167, NKX2-3, SRR, HNF1B, GRB10, ORMDL3, CXCR5, DAB1, LPAR2, GALNT3, NALCN, FANCL, PIWIL4, NTNG1, PTPRN2, SLC44A4, PML, CFDP1, NUP205, VCX3B, CHST11, ALMS1, MYH9, ZBTB24, DMRT1, CXCL2, GRM8, LTF, APOBEC4, THSD7B, RYR2, GDA, SPPL3, PTBP2, CHMP5, BMP2, PDGFRA, NBPF3, SLC16A8, CDH12, CD34, SMOX, KHDRBS2, ZFHX3, SLC6A20, IL11, F5, GRM7, HDAC4, PDE11A, PTPRD, RORA, KCNMA1, ELSPBP1, NRP1, IL6R, CLVS1, GARRE1, NID1, TRPM1, TUSC1, MSRA, EDN1, PRPSAP2, DNM2, KLHL8, SLCO1B3, PAX1, RNF130, TERT, CYRIB, TNFSF15, KLK3, EDA, LPL, ACAD11, TYK2, ANP32A, PDZRN3, TBC1D4, AIF1, CRTAC1, CDAN1, ICOSLG, CRCT1, TOX3, SLC27A1, TINAG, TMEM160, ERBB3, TCF19, NLRP3, PLXNA2, ADAMTS12, RGS6, LEF1, HECTD4, SAA1, PSORS1C1, TYRP1, NRSN1, IGF2BP1, MET, CALM2, CELF4, ASAH1, ARHGEF7, OR5H2, RREB1, ADAMTSL3, ZBTB38, CCDC134, BMAL1, CYP17A1, BMF, ZNF385B, SYT11, GPANK1, MAP3K1, ADCY3, AKAP11, HTR4, PALM2AKAP2, CDH13, PKMYT1, LIMCH1, THRB, PXK, NAPRT, CNTN5, RERE, VSTM2B, UNC5CL, FOXO1, SDAD1, GATA2, NDRG4, WDR36, EPHA4, LILRA3, TNS1, TNFAIP3, ZNF248, GNAS, GALNT2, PTH, CYTL1, KIFAP3, IL2RA, SCHIP1, SLC35F1, IL12A, HLA-A, MYO6, CSMD2, CYP20A1, CDKL1, VEPH1, COL13A1, BLK, FER, KCNJ2, COL5A1, PRRC2A, OSBPL1A, ITGA4, TIGAR, JMJD4, TMEM106B, SLC46A3, CHRNB4, BCDIN3D, CCNY, PTPN22, CRACR2A, RAB3GAP1, FOXP1, SKIC2, EMP2, RHOU, ADCY5, MEPE, NKAPL, GRIA1, KLRC4, HLA-DOA, ANGPTL3, JAZF1, AHR, SHROOM3, AGXT2, SLC22A11, SLC6A11, AGBL1, IQCH, FGFR4, CKM, GRM5, HLA-DQA2, ELOVL6, CERKL, SNCA, PRKCQ, TMEM74B, CYP27C1, WDR7, PLG, PAPPA2, FCER1A, CEBPE, SCG2, DYSF, HNRNPC, ABI2, BSX, IMMP2L, MYLIP, LRRC7, NRG3, INS, LTBP1, MPP7, COBL, TNFRSF1A, BAZ2B, LCE3D, IGSF5, C2, ITGA8, MAX, NR1H3, MAST4, TAB2, STAP1, ZFP36L1, UGT1A1, RELN, UBE3A, IRAG1, CCDC59, GIPR, TBC1D21, FRS2, EPAS1, ARHGAP22, RNF149, FGG, CLMN, KCNK13, ADAMTS13, ANKRD55, PTER, TMEM154, SNRPN, PRKAG2, LDLRAP1, LHFPL3, CRYGC, TARBP1, KCNE4, DDC, HLA-B, HAS2, CCDC27, EDC4, SHH, BBX, TNFRSF19, NCKAP5, SYNE1, SCG3, MACROH2A1, NR3C2, RNF114, PLEKHF2, ZNF804A, CCND3, TAB1, ATG7, ROPN1L, SALL3, DOT1L, ISM1, MAN2A2, PAX2, EPHA7, UNC13C, MAGI2, ZNF202, GTF2E2, SDK1, IRX4, DYNC2H1, SLC25A45, DIPK1A, DIRAS2, MOG, PARD3B, OR4F15, SETD7, TAS1R1, PLTP, STARD13, ZNFX1, TRPT1, TAMM41, ZNF385D, LPAR1, CARD9, JCAD, GFPT2, LY86, DAP, SPDL1, RIT2, NRG1, PTPRU, DKK1, TOM1, EGFR, TMEM212, GPAM, SMARCA4, USP25, RNASE9, TOX, ITM2A, LIPC, CAPN5, MAD2L1, PCDH15, CR2, C3, FBLN5, ITPR3, FBXO40, PPM1F, MMP16, SIRPA, CMAS, VLDLR, PLA2G6, PDZK1, TCL1A, COL1A2, PSD3, ADRB1, DDRGK1, SLCO1C1, MYO1D, BAZ1B, CBX1, MPV17L2, POLG, MVK, CCHCR1, IRF4, KCNE2, GLIS3, SNX7, ABCA4, CDCA7L, DUSP23, GLT6D1, MTMR3, C6orf15, COL17A1, ETNK2, SLC22A2, SPRY4, RFC3, TRAF3, TCFL5, BCL11A, MEX3B, GDF5, IL12RB2, VWF, NHEJ1, CUL9, SHTN1, BCO1, MTCH2, HBS1L, LRIG3, PBX1, VKORC1, ARRDC4, SPATA31H1, IGF1, FLG, SPTLC3, ST3GAL4, SOX17, CFI, DBH, SKOR2, MFHAS1, VTCN1, STAT2, CYP3A4, NDFIP2, TRAF3IP2, HTR2A, SLC9A4, CGNL1, ETV5, RBPJ, DAAM2, AOAH, ZNF366, LAMA5, SMG6, RHPN2, SLC17A3, SP140, OR10J1, CYP2C18, SLC17A1, SLC15A4, CDC42EP3, CDK4, ZBTB17, PCSK9, TBC1D32, CLYBL, ACADL, SIAE, ZNF341, IL5, CD80, HLA-DRA, ADAP2, SHLD1, ZNF157, EEFSEC, CADPS2, EHF, MYO9B, SLC2A1, VPS13C, RPL27A, WNT11, SUPT3H, DPYD, REL, BACE1, KIF11, ULK4, GAS2, MTHFD1, NKAIN2, LEPR, SLFN12L, PRR18, ZNF230, GREB1, TMED9, KIAA1217, KRT5, BDNF, SLCO1A2, MMRN1, IFI16, CDT1, DYM, LAMB1, AOPEP, ARL15, ANKS1A, MMP12, TCHH, SLC7A9, TAOK1, CYP2B6, CTNNBL1, TMTC2
